Paper: PMC12234733
Gene lists read by software from the paper's tables and supplementary files (Rummagene). Names were converted to human gene symbols, whatever the organism studied; row order is not kept.

Column: 41598_2025_9285_MOESM19_ESM.xlsx-HCC_2D_10Gy_vs_HCC_2D_NT-name
Genes (28): ABCC3 ALDH1A3 ANLN ANXA3 CAT EPHA2 EPHX1 F3 HSPH1 ITGAV KIF23 KPNA2 MAP1B MEAK7 NAMPT OAT OPTN PAPSS2 PLA2G4A SARS2 SCP2 SELENBP1 SPATS2L TUBB2A TUBB4A TUBB6 UAP1 UBASH3B

Column: 41598_2025_9285_MOESM19_ESM.xlsx-A549_2D_10Gy_vs_A549_2D_NT-name
Genes (48): ADNP ALDH1B1 ANP32E CAPN2 CTSD DGKA EPHA2 FBXO2 FDXR ITPR3 KRT18 MAP1B MCM2 MCM3 MCM4 MCM5 MCM7 MSH2 MSH6 MTUS1 MVP MYH9 NASP NCAPG NEK9 NUMA1 OPTN PALLD PLEC PLOD2 POLD3 PRPF4 RAI14 RBBP7 RBKS RRM1 RRM2B SLC12A2 SLC27A4 SLC4A2 SMC2 SMC3 SULT1A1 TGFBI TOP2A TRIOBP VAT1 WDHD1

Column: 41598_2025_9285_MOESM19_ESM.xlsx-A549_sph_10Gy_vs_A549_sph_NT-name
Genes (33): ACAD8 ACOT8 ALDH1A3 ANP32E CTSD CYP51A1 DGKA DNMT1 FBXO2 FDXR IGF2R KPNA2 MCM2 MCM3 MCM4 MCM5 MCM6 MCM7 MSH6 NCAPD2 PBRM1 PBXIP1 PCNA PDS5A POLD1 RRM1 RRM2B SMC2 SMC4 TMPO TOP2A TRIP13 TSPAN3

Column: 41598_2025_9285_MOESM20_ESM.xlsx-HCC_2D_down_after_irr-intersections
Genes (6): ABCC3 CAT EPHX1 ITGAV SCP2 SELENBP1
